Source: Rummagene, which extracts columns of genes from supplementary tables. Genes are given as human symbols even where the study used another organism, and not in the table's order.

Genes (14): ACTB, ALB, CASP3, ERBB2, FASN, FOS, GSTM1, MMP9, NFKBIA, PARP1, PIK3CD, RB1, RUNX1, TP53
Column: v1.xml-Table_2-Gene_symbol

Genes (14): ATM, BCL2, CYCS, GSK3B, HPRT1, MAP2K1, MMP1, NFKB1, NOS2, PIK3CA, PTEN, SRC, STAT3, TGFBR2
Column: v1.xml-Table_2-Unnamed_1

Genes (14): ABCA1, EDNRB, EGF, F3, G6PD, GSK3B, ID2, IGF1, ODC1, PIK3CA, TGFB1, TLR4, TNFRSF1A, XDH
Column: v1.xml-Table_2-Unnamed_2

Genes (14): AKT1, APP, ATP2A2, EZH2, GAPDH, GGT1, IFNG, IL1B, KRAS, LOX, RARB, SCD, TFAP2A, TGFB2
Column: v1.xml-Table_2-Unnamed_3

Genes (14): CDH1, CTNNB1, DNMT3B, EGFR, FGFR2, GRN, MAOA, NGF, RGS4, RRM2B, SIRT1, STAR, TGFBR1, TNF
Column: v1.xml-Table_2-Unnamed_4

Genes (14): CSF1R, DPP4, ESR1, FN1, FOXP1, HDAC4, IL6, JUN, MET, MTOR, PTCH1, SDHA, TCF4, TNFSF11
Column: v1.xml-Table_2-Unnamed_5

Genes (13): CALCA, CAPN3, CCND1, FLNC, FOXO1, HIF1A, IL6R, MYC, PMS2, PPARG, PRKN, RELN, SFTPB
Column: v1.xml-Table_2-Unnamed_6

Genes (5): CD36, GAPDH, SCD, SLC27A2, TGFBR3
Column: Table1.xlsx-H292-Unnamed_11

Paper: PMC13506718
